Source: Rummagene, which extracts columns of genes from supplementary tables. Genes are given as human symbols even where the study used another organism, and not in the table's order.

Genes (8): AGRN GRN IFNL1 LGMN MUC16 RIGI SAMD9L TPP1
Column: mmc10.xlsx-C19_acute-early_-_Ctrl-infl-Protein
Caption: LRIG1, PTX3, and coagulation (LGALS9, CXCL10, C4BPB, ITIH3, NID1, SIRPB1, SFTPA1, SIRPA, ITGA11, SDC1) (**Table S10**)  Table S10Differential Abundance Analysis Results in the Validation Cohort: Phases compared to control groups

Genes (258): ACP5 ADAM8 ADGRG1 AGRN AHCY AIFM1 ANGPT1 ANGPTL2 ANXA11 ANXA3 ANXA4 APBB1IP APP AREG ARHGAP25 ARSB ATP5IF1 AZU1 BACH1 BAX BLMH BMP4 BRK1 BST2 BTN3A2 C2 C2CD2L C4BPB CA6 CAMKK1 CANT1 CASP8 CBLN4 CCL21 CCL23 CCL3 CCL5 CCL7 CCN5 CD177 CD27 CD274 CD300C CD300E CD300LF CD40 CD40LG CD63 CD74 CDCP1 CDH2 CEACAM21 CEACAM8 CEBPB CELA3A CEP43 CERT1 CKAP4 CLEC11A CLEC1B CLEC4D CLEC5A CLEC6A CLTA COMP CORO1A CREG1 CRELD2 CRTAC1 CSF1 CST3 CST7 CTSL CTSS CX3CL1 CXCL1 CXCL10 CXCL11 CXCL3 CXCL6 CXCL8 CXCL9 DCTPP1 DECR1 DKK1 DLL1 DPY30 EGLN1 ELOA ENO1 EPCAM EPHB4 FABP2 FABP6 FCAR FEN1 FGR FKBP5 FLT4 FOLR2 FURIN FUS GBP2 GCNT1 GFRA1 GOLM2 GP1BA GPA33 GRPEL1 HAVCR2 HCLS1 HGF HMOX2 HPCAL1 HSPA1A ICAM1 IL12RB1 IL15 IL17RB IL18 IL18BP IL18R1 IL1RN IL2RA IL6 IL7 IPCEF1 IQGAP2 ITGA11 ITIH3 JUN KLK4 KLRD1 KRT18 LAIR1 LAIR2 LAMP3 LBR LCN2 LGALS3 LGALS8 LGALS9 LGMN LILRB1 LILRB2 LRIG1 LRRC25 LRRN1 MANF MANSC1 MARCO MCFD2 MDK METAP1D MMP1 MMP8 MMP9 MNDA MSRA MSTN MZB1 NADK NBN NDUFS6 NECTIN2 NID1 OLR1 OSCAR OSM P4HB PADI4 PAG1 PDCD1 PDGFA PDGFB PGLYRP1 PIK3AP1 PILRA PILRB PLA2G4A PLAT PLAUR PLXDC1 PODXL2 POLR2F PPIB PPP1R12A PRDX3 PRTN3 PTPN6 PTPRF PTS PTX3 PVR PXN RBP2 RETN RIGI RNASE3 RRM2 S100A11 S100A12 S100P SAMD9L SCP2 SCRN1 SDC1 SEMA4D SERPINE1 SIAE SIGLEC1 SIGLEC10 SIRPB1 SIRT5 SLAMF6 SLAMF8 SLC27A4 SLC39A14 SMOC1 SNAP29 SOD2 SORT1 SPARC SPP1 TANK TCN2 TFPI TGFA TGFB1 TIMP1 TIMP3 TNC TNF TNFRSF10A TNFRSF10B TNFRSF11A TNFRSF13B TNFRSF14 TNFRSF1B TNFRSF8 TNFSF13 TNFSF14 TPP1 TREM2 TXLNA TXNDC15 TXNDC5 TYMP VCAM1 VCAN VEGFA VEGFC VSIG4 VSTM1 VWA1 VWF WARS1 WFDC2
Column: mmc10.xlsx-C19_acute-late_-_Ctrl-noninfl-Protein

Genes (32): AGER ANGPTL1 ANXA5 BAG3 C1QA CCL8 CD14 CD300C CTSO CTSZ CXCL10 FGF21 GAS6 GLB1 GPR37 GRN IFNG IFNL1 IL34 IL4R LAG3 LGALS9 LRIG1 NCF2 OXT PADI4 PLA2G15 SEMA4C SIGLEC1 TCN2 TLR3 TNFSF13B
Column: mmc10.xlsx-C19_acute-early_-_C19_acute-lat-Protein

Genes (1376): AARSD1 ABHD14B ABL1 ACAA1 ACAN ACE2 ACOX1 ACP5 ACP6 ACTA2 ACTN4 ACVRL1 ACY1 ADA ADA2 ADAM15 ADAM22 ADAM23 ADAM8 ADAMTS13 ADAMTS15 ADAMTS16 ADAMTS8 ADCYAP1R1 ADGRB3 ADGRE2 ADGRG1 ADGRG2 ADH4 ADM AFP AGER AGR2 AGRN AGRP AGXT AHCY AHSP AIF1 AIFM1 AK1 AKR1B1 AKR1C4 AKT1S1 AKT3 ALCAM ALDH1A1 ALDH3A1 ALPP AMBN AMBP AMFR AMIGO2 AMN AMY2A AMY2B ANG ANGPT1 ANGPT2 ANGPTL1 ANGPTL2 ANGPTL3 ANGPTL4 ANGPTL7 ANKRD54 ANPEP ANXA10 ANXA11 ANXA3 ANXA4 ANXA5 AOC3 APBB1IP APEX1 APLP1 APOH APOM APP APRT AREG ARG1 ARHGAP1 ARHGAP25 ARHGEF12 ARID4B ARSA ARSB ART3 ASAH2 ASGR1 ATF2 ATG4A ATOX1 ATP5IF1 ATP5PO ATP6AP2 ATP6V1F ATXN10 AXIN1 AXL AZU1 B4GALT1 B4GAT1 BACH1 BAG3 BAG6 BAIAP2 BANK1 BAX BCAM BCAN BCL2L11 BCR BGN BID BIN2 BIRC2 BLMH BLVRB BMP4 BMP6 BOC BPIFB1 BRK1 BSG BST1 BST2 BTC BTN2A1 BTN3A2 C19orf12 C1QA C1QTNF1 C2 C2CD2L C4BPB CA1 CA11 CA12 CA13 CA14 CA2 CA3 CA4 CA5A CA6 CA9 CALB1 CALB2 CALCA CALCOCO1 CAMKK1 CANT1 CAPG CARHSP1 CASP1 CASP10 CASP2 CASP3 CASP8 CBLIF CBLN4 CC2D1A CCDC80 CCL11 CCL13 CCL14 CCL15 CCL16 CCL17 CCL18 CCL19 CCL2 CCL20 CCL21 CCL22 CCL23 CCL24 CCL25 CCL26 CCL27 CCL28 CCL3 CCL4 CCL5 CCL7 CCL8 CCN1 CCN2 CCN3 CCN4 CCN5 CCS CCT5 CD109 CD14 CD160 CD163 CD164 CD177 CD1C CD200 CD200R1 CD207 CD209 CD22 CD244 CD27 CD274 CD276 CD28 CD2AP CD300C CD300E CD300LF CD300LG CD302 CD33 CD34 CD38 CD4 CD40 CD40LG CD46 CD48 CD5 CD55 CD58 CD59 CD6 CD63 CD69 CD70 CD74 CD79B CD83 CD84 CD8A CD93 CD99 CD99L2 CDC27 CDC37 CDCP1 CDH1 CDH15 CDH17 CDH2 CDH3 CDH5 CDH6 CDHR1 CDHR2 CDHR5 CDKN1A CDKN2D CDNF CDON CDSN CEACAM1 CEACAM21 CEACAM3 CEACAM5 CEACAM8 CEBPB CELA3A CEP20 CEP43 CEP85 CERT1 CES1 CES2 CES3 CETN2 CFC1 CGA CGREF1 CHAC2 CHGB CHI3L1 CHIT1 CHL1 CHMP1A CHRDL1 CHRDL2 CIAPIN1 CKAP4 CLC CLEC10A CLEC11A CLEC14A CLEC1A CLEC1B CLEC4A CLEC4C CLEC4D CLEC4G CLEC5A CLEC6A CLEC7A CLIP2 CLMP CLPP CLPS CLSTN1 CLSTN2 CLTA CLUL1 CNDP1 CNPY2 CNPY4 CNST CNTN1 CNTN2 CNTN3 CNTN4 CNTN5 CNTNAP2 COL18A1 COL1A1 COL4A1 COL6A3 COL9A1 COLEC12 COMP COMT CORO1A COX5B CPA1 CPA2 CPB1 CPE CPM CPPED1 CPVL CPXM1 CR2 CRACR2A CRADD CREG1 CRELD2 CRH CRHBP CRIM1 CRIP2 CRIPTO CRISP2 CRKL CRLF1 CRNN CRTAC1 CRTAM CRX CSF1 CSF2RA CSF3 CST3 CST5 CST6 CST7 CSTB CTF1 CTRB1 CTRC CTSB CTSC CTSD CTSF CTSH CTSL CTSO CTSS CTSV CTSZ CX3CL1 CXADR CXCL1 CXCL10 CXCL11 CXCL12 CXCL13 CXCL14 CXCL16 CXCL17 CXCL3 CXCL5 CXCL6 CXCL8 CXCL9 DAB2 DAG1 DAPP1 DARS1 DBI DBNL DCBLD2 DCN DCTN1 DCTN2 DCTN6 DCTPP1 DCXR DDAH1 DDC DDR1 DECR1 DFFA DIABLO DKK1 DKK3 DKK4 DKKL1 DLK1 DLL1 DNAJA2 DNAJB1 DNAJB8 DNER DNMBP DNPH1 DOK2 DPEP1 DPEP2 DPP10 DPP4 DPP6 DPP7 DPT DPY30 DRAXIN DRG2 DSC2 DSG2 DSG3 DSG4 DTX3 DUSP3 EBAG9 ECE1 EDA2R EDAR EDIL3 EFEMP1 EFNA1 EFNA4 EGF EGFL7 EGFR EGLN1 EIF4B EIF4EBP1 EIF4G1 ELOA ENAH ENG ENO1 ENO2 ENPP2 ENPP5 ENPP7 ENTPD2 ENTPD5 ENTPD6 EPCAM EPHA1 EPHA2 EPHB4 EPHB6 EPHX2 EPO EPS8L2 ERBB2 ERBB3 ERBB4 ERBIN EREG ERP44 ESAM ESM1 EZR F11R F2R F3 F7 F9 FABP1 FABP2 FABP4 FABP5 FABP6 FABP9 FADD FAM3B FAM3C FAP FAS FASLG FBP1 FCAR FCER2 FCGR2A FCGR2B FCGR3B FCN2 FCRL1 FCRL2 FCRL3 FCRL5 FCRL6 FCRLB FEN1 FES FETUB FGF19 FGF21 FGF23 FGF5 FGFBP1 FGFR2 FGR FHIT FIS1 FKBP1B FKBP4 FKBP5 FKBP7 FLI1 FLRT2 FLT1 FLT3 FLT3LG FLT4 FMNL1 FMR1 FOLR1 FOLR2 FOLR3 FOSB FOXO1 FOXO3 FRZB FST FSTL3 FUCA1 FURIN FUS FUT8 FXN FXYD5 FYB1 GAL GALNT10 GALNT2 GALNT3 GALNT7 GAS6 GBP2 GBP4 GCG GCNT1 GDF15 GDF2 GDNF GFAP GFER GFRA1 GFRA2 GFRA3 GGH GGT1 GGT5 GH1 GHRL GKN1 GLB1 GLO1 GLOD4 GLRX GMPR GNE GNLY GOLM2 GOPC GP1BA GP2 GP6 GPA33 GPC1 GPC5 GPKOW GPNMB GPR37 GRAP2 GRK5 GRN GRPEL1 GSAP GSTA1 GSTA3 GSTP1 GUCA2A GUSB GYS1 GZMA GZMB GZMH HAGH HAO1 HARS1 HAVCR1 HAVCR2 HBEGF HBQ1 HCLS1 HDGF HEBP1 HEXIM1 HGF HGS HK2 HLA-DRA HLA-E HMBS HMOX1 HMOX2 HNMT HNRNPK HPCAL1 HPGDS HS3ST3B1 HS6ST1 HSD11B1 HSPA1A HSPB1 HSPB6 HSPG2 HTRA2 HYAL1 HYOU1 ICA1 ICAM1 ICAM2 ICAM3 ICAM4 ICAM5 ICOSLG IDS IDUA IFNG IFNGR1 IFNGR2 IFNL1 IFNLR1 IGF1R IGF2R IGFBP1 IGFBP2 IGFBP3 IGFBP4 IGFBP6 IGFBP7 IGFBPL1 IGSF3 IGSF8 IKBKG IL10RA IL10RB IL12B IL12RB1 IL13RA1 IL15 IL15RA IL16 IL17A IL17C IL17D IL17F IL17RA IL17RB IL18 IL18BP IL18R1 IL18RAP IL19 IL1B IL1R1 IL1R2 IL1RAP IL1RN IL20RA IL22RA1 IL2RA IL32 IL33R IL34 IL36R IL4R IL5 IL5RA IL6 IL6R IL6ST IL7 IL7R ILKAP IMPA1 ING1 INHBC INPP1 INPPL1 IPCEF1 IQGAP2 IRAG2 IRAK1 IRAK4 ISLR2 ISM1 ITGA11 ITGA5 ITGA6 ITGAM ITGAV ITGB1 ITGB1BP2 ITGB2 ITGB5 ITGB6 ITGB7 ITIH3 ITM2A IVD JAM2 JCHAIN JUN KAZALD1 KDR KEL KIFBP KIR2DL3 KIR3DL1 KIRREL2 KIT KITLG KLB KLK1 KLK10 KLK11 KLK12 KLK13 KLK14 KLK4 KLK6 KLK8 KLRB1 KLRD1 KRT18 KRT19 KRT5 KYAT1 KYNU L1CAM LACTB2 LAG3 LAIR1 LAIR2 LAMA4 LAMP2 LAMP3 LAP3 LAT LAT2 LAYN LBP LBR LCN2 LDLR LEFTY2 LEP LEPR LGALS1 LGALS3 LGALS4 LGALS8 LGALS9 LGMN LHB LHPP LIF LIFR LILRA2 LILRA5 LILRB1 LILRB2 LILRB4 LILRB5 LPCAT2 LPL LPO LRIG1 LRP1 LRP11 LRPAP1 LRRC25 LRRN1 LSP1 LTA LTBP2 LTBP3 LTBR LXN LY6D LY75 LY9 LY96 LYAR LYN LYPD3 MAD1L1 MAEA MANF MANSC1 MAP2K6 MAP3K5 MAP4K5 MAPK9 MARCO MASP1 MATN2 MATN3 MAVS MAX MB MCAM MCFD2 MDGA1 MDK MED18 MEGF10 MEGF9 MEP1B MEPE MERTK MESD MET METAP1D METAP2 MFAP3 MFAP5 MFGE8 MGLL MGMT MIA MIF MILR1 MITD1 MLN MME MMP1 MMP10 MMP12 MMP13 MMP3 MMP7 MMP8 MMP9 MNDA MOG MPHOSPH8 MPI MPIG6B MPO MSLN MSMB MSR1 MSRA MSTN MTPN MUC13 MUC16 MVK MYO9B MYOC MZB1 MZT1 NAAA NADK NAMPT NBL1 NBN NCAM1 NCAM2 NCAN NCF2 NCK2 NCR1 NCS1 NDRG1 NDUFS6 NECTIN2 NECTIN4 NEFL NELL1 NELL2 NFASC NFATC1 NFKBIE NID1 NID2 NINJ1 NME3 NMNAT1 NOMO1 NOS1 NOS3 NOTCH1 NOTCH3 NPDC1 NPM1 NPPC NPTN NPTX1 NPTXR NPY NRCAM NRP1 NRP2 NSFL1C NT5C3A NT5E NTF3 NTF4 NTRK2 NTRK3 NUB1 NUCB2 NUDC NUDT2 NUDT5 NXPH1 OBP2B ODAM OGFR OGN OLR1 OMD OMG OPTC OSCAR OSM OSMR OXT P4HB PADI2 PADI4 PAEP PAG1 PAM PAMR1 PARK7 PARP1 PBLD PCDH1 PCDH17 PCOLCE PCSK9 PDCD1 PDCD1LG2 PDCD5 PDCD6 PDGFA PDGFB PDGFC PDGFRA PDGFRB PDLIM7 PDP1 PEAR1 PEBP1 PECAM1 PFDN2 PFKFB2 PGF PGLYRP1 PHOSPHO1 PI3 PIGR PIK3AP1 PIK3IP1 PILRA PILRB PKLR PLA2G10 PLA2G15 PLA2G1B PLA2G2A PLA2G4A PLA2G7 PLAT PLAU PLAUR PLIN1 PLIN3 PLPBP PLTP PLXDC1 PLXNA4 PLXNB2 PLXNB3 PM20D1 PMVK PNLIPRP2 PNPT1 PODXL PODXL2 POLR2F PON2 PON3 PPCDC PPIB PPME1 PPP1R12A PPP1R2 PPP1R9B PPP3R1 PPY PQBP1 PRCP PRDX1 PRDX3 PRDX5 PRDX6 PREB PRELP PRKAB1 PRKAR1A PRKRA PRL PROC PROK1 PRSS2 PRSS27 PRSS8 PRTFDC1 PRTG PRTN3 PSG1 PSIP1 PSMD9 PSME1 PSME2 PSMG3 PSPN PSRC1 PTEN PTGDS PTH1R PTK7 PTN PTPN1 PTPN6 PTPRF PTPRM PTPRN2 PTPRS PTS PTX3 PVALB PVR PXN QDPR QPCT RAB37 RAB6A RAB6B RABEPK RABGAP1L RAD23B RARRES2 RASSF2 RBKS RBP2 RBP5 RCOR1 REG1A REG1B REG3A REG4 RELT REN RET RETN RGMA RGMB RHOC RIGI RILP RNASE3 RNASET2 RNF41 ROBO1 ROBO2 ROR1 RP2 RRM2 RRM2B RSPO1 RSPO3 RTBDN RTN4R RUVBL1 RWDD1 S100A11 S100A12 S100A4 S100P SAMD9L SCAMP3 SCARA5 SCARB2 SCARF1 SCARF2 SCG2 SCG3 SCGB1A1 SCGB3A2 SCGN SCLY SCP2 SCRN1 SDC1 SDC4 SELE SELP SELPLG SEMA3F SEMA4C SEMA4D SEMA7A SEPTIN9 SERPINA11 SERPINA12 SERPINA9 SERPINB1 SERPINB5 SERPINB6 SERPINB8 SERPINB9 SERPINE1 SESTD1 SETMAR SEZ6L SEZ6L2 SF3B4 SFRP1 SFTPA1 SFTPA2 SFTPD SH2B3 SH2D1A SHMT1 SIAE SIGLEC1 SIGLEC10 SIGLEC5 SIGLEC6 SIGLEC7 SIGLEC9 SIRPA SIRPB1 SIRT2 SIRT5 SIT1 SKAP1 SKAP2 SLAMF1 SLAMF6 SLAMF7 SLAMF8 SLC16A1 SLC27A4 SLC39A14 SLITRK2 SLITRK6 SMAD1 SMAD5 SMARCA2 SMOC1 SMOC2 SMPD1 SMPDL3A SNAP23 SNAP29 SNCG SNX9 SOD1 SOD2 SORCS2 SORD SORT1 SOST SPARC SPARCL1 SPINK1 SPINK4 SPINK5 SPINK6 SPINT1 SPINT2 SPOCK1 SPON1 SPON2 SPP1 SPRY2 SRC SRP14 SRPK2 SSB SSC4D SSC5D ST3GAL1 ST6GAL1 STAMBP STAT5B STC1 STC2 STIP1 STK11 STK24 STK4 STX16 STX4 STX6 STX8 STXBP3 SUGT1 SULT1A1 SULT2A1 SUMF2 SUSD1 SUSD2 TACC3 TACSTD2 TAFA5 TANK TARBP2 TBC1D17 TBC1D23 TBC1D5 TBCB TBCC TBL1X TCL1A TCN2 TDRKH TEK TFF1 TFF2 TFF3 TFPI TFPI2 TFRC TGFA TGFB1 TGFBI TGFBR2 TGFBR3 TGM2 THBD THBS2 THBS4 THOP1 THPO THY1 TIA1 TIE1 TIGAR TIMD4 TIMP1 TIMP3 TIMP4 TINAGL1 TJAP1 TLR3 TMPRSS15 TMPRSS5 TMSB10 TNC TNF TNFRSF10A TNFRSF10B TNFRSF10C TNFRSF11A TNFRSF11B TNFRSF12A TNFRSF13B TNFRSF13C TNFRSF14 TNFRSF19 TNFRSF1A TNFRSF1B TNFRSF21 TNFRSF4 TNFRSF6B TNFRSF8 TNFRSF9 TNFSF10 TNFSF11 TNFSF12 TNFSF13 TNFSF13B TNFSF14 TNR TNXB TPMT TPP1 TPPP3 TPSAB1 TPT1 TRAF2 TREM2 TREML2 TRIAP1 TRIM21 TRIM5 TSHB TST TXLNA TXNDC15 TXNDC5 TXNRD1 TYMP TYRO3 UBAC1 ULBP2 UMOD USO1 USP8 UXS1 VAMP5 VASN VAT1 VCAM1 VCAN VEGFA VEGFC VEGFD VIM VMO1 VNN2 VPS37A VPS53 VSIG4 VSIR VSTM1 VTA1 VWA1 VWC2 VWF WARS1 WAS WASF1 WFDC12 WFDC2 WFIKKN1 WFIKKN2 WIF1 WNT9A WWP2 XCL1 XG XPNPEP2 XRCC4 YES1 YTHDF3 ZBTB16 ZBTB17
Column: mmc11.xlsx-C19-ox_acute-early_-_acute-late-Protein; mmc11.xlsx-C19-nonox_acute-early-acute-lat-Protein; mmc11.xlsx-C19_acute-early_-_recovery-Protein; mmc11.xlsx-C19-ox_acute-early_-_recovery-Protein; mmc11.xlsx-C19-nonox_acute-early-recovery-Protein; and 24 more
Caption: processes, and 19 metabolic markers to be differentially regulated (Figs. 6A, S5, Table S10, **Table S11**)  Table S11Differential abundance analysis results in the study cohort: trajectory comparisons

Paper: PMC9622026
